Paper: PMC10927507 (part 3 of 4)
Source: Rummagene, which extracts columns of genes from supplementary tables. Genes are given as human symbols even where the study used another organism, and not in the table's order.

Column: pnas.2319366121.sd03.xlsx-ssGSEA-selected_pathways-epi-HGNC_name
Genes (1096): A1CF, ABRAXAS1, ABRAXAS2, ACIN1, ACTA1, ACTB, ACTL6A, ACTL6B, ACTR3B, ACTR5, ACTR6, ACTR8, ADNP, AEBP2, AICDA, AIRE, ALKBH1, ALKBH4, ALKBH5, ANP32A, ANP32B, ANP32E, AP2A1, APBB1, APEX1, APOBEC1, APOBEC2, APOBEC3A, APOBEC3B, APOBEC3C, APOBEC3D, APOBEC3F, APOBEC3G, APOBEC3H, ARB2A, ARID1A, ARID1B, ARID2, ARID4A, ARID4B, ARRB1, ASCL2, ASF1A, ASF1B, ASH1L, ASH2L, ASIP, ASXL1, ASXL2, ASXL3, ATAD2, ATAD2B, ATAT1, ATF2, ATF7IP, ATF7IP2, ATM, ATN1, ATR, ATRX, ATXN7, ATXN7L3, AURKA, AURKB, AURKC, AXIN1, BABAM1, BABAM2, BACC1, BAHD1, BANP, BAP1, BARD1, BAZ1A, BAZ1B, BAZ2A, BAZ2B, BCOR, BCORL1, BEND3, BMAL1, BMI1, BPTF, BRCA1, BRCA2, BRCC3, BRD1, BRD2, BRD3, BRD4, BRD7, BRD8, BRD9, BRDT, BRMS1, BRMS1L, BRPF1, BRPF3, BRWD1, BRWD3, BUB1, CARM1, CBLL1, CBX1, CBX2, CBX3, CBX4, CBX5, CBX6, CBX7, CBX8, CCNH, CDC6, CDC73, CDK1, CDK17, CDK2, CDK3, CDK5, CDK7, CDK9, CDKN1C, CDY1, CDY1B, CDY2A, CDY2B, CDYL, CDYL2, CECR2, CELF1, CELF2, CELF3, CELF4, CELF5, CELF6, CENPA, CENPB, CENPC, CENPE, CENPF, CENPH, CENPI, CENPK, CENPL, CENPM, CENPN, CENPO, CENPP, CENPQ, CENPT, CENPV, CENPW, CGGBP1, CHAF1A, CHAF1B, CHD1, CHD1L, CHD2, CHD3, CHD4, CHD5, CHD6, CHD7, CHD8, CHD9, CHEK1, CHRAC1, CHTOP, CHUK, CIRSR, CIT, CLNS1A, CLOCK, CPAP, CRB2, CREBBP, CREBZF, CSNK2A1, CTBP1, CTBP2, CTCF, CTCFL, CTR9, CUL1, CUL2, CUL3, CUL4A, CUL4B, CUL5, CXXC1, DAPK3, DAXX, DDB1, DDB2, DDX17, DDX21, DDX5, DDX50, DEK, DHX9, DIRAS3, DMAP1, DNA2, DNAJC1, DNAJC2, DND1, DNMT1, DNMT3A, DNMT3B, DNMT3L, DNTTIP2, DOT1L, DPF1, DPF2, DPF3, DPPA3, DPY30, DR1, DSN1, DTX3L, DYRK1A, DZIP3, E2F6, EED, EEF1AKMT3, EEF1AKMT4, EHMT1, EHMT2, EID1, EID2, EID2B, EIF4A3, ELP1, ELP2, ELP3, ELP4, ELP5, ELP6, EMSY, ENY2, EP300, EP400, EPC1, EPC2, ERBB4, ERCC2, ERCC3, ERCC6, ESCO1, ESCO2, EXOSC1, EXOSC10, EXOSC2, EXOSC3, EXOSC4, EXOSC5, EXOSC6, EXOSC7, EXOSC8, EXOSC9, EYA1, EYA2, EYA3, EYA4, EZH1, EZH2, FAM47E, FBL, FBRS, FBRSL1, FBXL19, FBXO10, FEN1, FOXA1, FOXA2, FOXA3, FOXO1, FOXO3, FOXO4, FOXP1, FOXP2, FOXP3, FOXP4, FTO, GADD45A, GADD45B, GADD45G, GATAD1, GATAD2A, GATAD2B, GFI1, GFI1B, GLMN, GLYR1, GPX1, GSE1, GSK3A, GSK3B, GTF2H1, GTF2H2, GTF2H3, GTF2H4, GTF2H5, GTF2I, GTF3C4, H1-0, H1-1, H1-10, H1-2, H1-3, H1-4, H1-5, H1-6, H1-7, H1-8, H2AB1, H2AB2, H2AB3, H2AC1, H2AC11, H2AC12, H2AC13, H2AC14, H2AC15, H2AC16, H2AC17, H2AC18, H2AC19, H2AC20, H2AC21, H2AC25, H2AC4, H2AC6, H2AC7, H2AC8, H2AJ, H2AL3, H2AX, H2AZ1, H2AZ2, H2BC1, H2BC10, H2BC11, H2BC12, H2BC12L, H2BC13, H2BC14, H2BC15, H2BC17, H2BC18, H2BC21, H2BC26, H2BC3, H2BC4, H2BC5, H2BC6, H2BC7, H2BC8, H2BC9, H2BK1, H2BW1, H2BW2, H3-3A, H3-3B, H3-4, H3-5, H3-7, H3C1, H3C10, H3C11, H3C12, H3C13, H3C14, H3C15, H3C2, H3C3, H3C4, H3C6, H3C7, H3C8, H3Y1, H3Y2, H4C1, H4C11, H4C12, H4C13, H4C14, H4C15, H4C16, H4C2, H4C3, H4C4, H4C5, H4C6, H4C7, H4C8, H4C9, HASPIN, HAT1, HCFC1, HCFC2, HDAC1, HDAC10, HDAC11, HDAC2, HDAC3, HDAC4, HDAC5, HDAC6, HDAC7, HDAC8, HDAC9, HDGF, HDGFL1, HDGFL2, HDGFL3, HELLS, HIF1AN, HINFP, HIRA, HIRIP3, HJURP, HLCS, HLTF, HMG20A, HMG20B, HMGA1, HMGA2, HMGB1, HMGN1, HMGN2, HMGN3, HMGN4, HMGN5, HNRNPL, HNRNPM, HNRNPU, HP1BP3, HR, HSFX3, HSPA1A, HSPA1B, HSPBAP1, HUWE1, IDH1, IDH2, IFI16, IGF2, IKZF1, IKZF3, ING1, ING2, ING3, ING4, ING5, INO80, INO80B, INO80C, INO80D, INO80E, INTS12, IRF4, JADE1, JADE2, JADE3, JAK2, JARID2, JDP2, JMJD1C, JMJD4, JMJD6, JMJD7, JMJD8, KANSL1, KANSL2, KANSL3, KAT14, KAT2A, KAT2B, KAT5, KAT6A, KAT6B, KAT7, KAT8, KCNQ1, KDM1A, KDM1B, KDM2A, KDM2B, KDM3A, KDM3B, KDM4A, KDM4B, KDM4C, KDM4D, KDM4E, KDM5A, KDM5B, KDM5C, KDM5D, KDM6A, KDM6B, KDM7A, KDM8, KEAP1, KHDRBS1, KLF18, KLF2, KMT2A, KMT2B, KMT2C, KMT2D, KMT2E, KMT5A, KMT5B, KMT5C, KNTC1, L3MBTL1, L3MBTL2, L3MBTL3, L3MBTL4, LAS1L, LBR, LEO1, LHX2, LMNA, LMNB1, LMNB2, LRIF1, LRWD1, MACROH2A1, MACROH2A2, MAGOH, MAP3K12, MAP3K20, MAP3K7, MAPKAPK3, MASTL, MAX, MAZ, MBD1, MBD2, MBD3, MBD3L1, MBD3L2, MBD3L2B, MBD3L3, MBD3L4, MBD3L5, MBD4, MBD5, MBD6, MBIP, MBNL1, MBNL3, MBTD1, MCM2, MCM3, MCM4, MCM5, MCM6, MCM7, MCRS1, MDC1, MEAF6, MECOM, MECP2, MEN1, METTL13, METTL14, METTL16, METTL21A, METTL3, METTL4, MGA, MIS12, MIS18A, MIS18BP1, MLLT1, MLLT10, MLLT6, MNAT1, MORC1, MORC2, MORF4L1, MORF4L2, MOV10, MPHOSPH8, MPND, MRGBP, MSH6, MSL1, MSL2, MSL3, MST1, MTA1, MTA2, MTA3, MTF1, MTF2, MYBBP1A, MYC, MYO1C, MYSM1, NAA60, NAP1L1, NAP1L2, NAP1L4, NASP, NAT10, NBN, NCOA1, NCOA2, NCOA3, NCOA6, NCOR1, NCOR2, NDC80, NDN, NEK6, NEK9, NFE2, NFRKB, NFYA, NFYB, NFYC, NIBAN2, NIPBL, NOC2L, NPAS2, NPM1, NPM2, NSD1, NSD2, NSD3, NSL1, NSRP1, NSUN2, NSUN6, NTMT1, NTMT2, NUCLEOLIN, NUF2, NUP98, OGA, OGT, OIP5, ORC1, PADI1, PADI2, PADI3, PADI4, PAF1, PAGR1, PAK2, PARG, PARP1, PARP10, PARP11, PARP12, PARP14, PARP15, PARP16, PARP2, PARP3, PARP4, PARP6, PARP8, PARP9, PAXIP1, PBK, PBRM1, PCGF1, PCGF2, PCGF3, PCGF5, PCGF6, PCNA, PDP1, PELP1, PHC1, PHC2, PHC3, PHF1, PHF10, PHF11, PHF12, PHF13, PHF14, PHF19, PHF2, PHF20, PHF20L1, PHF21A, PHF21B, PHF23, PHF3, PHF5A, PHF6, PHF7, PHF8, PHIP, PIK3CA, PIWIL4, PKM, PKN1, POGZ, POLE3, POLR1A, POLR1B, POLR1C, POLR1D, POLR1E, POLR1F, POLR1G, POLR1H, POLR2E, POLR2F, POLR2H, POLR2K, POLR2L, PPARGC1A, PPHLN1, PPM1D, PPM1G, PPP2CA, PPP4C, PPP4R2, PPP4R3A, PPP4R3B, PPP5C, PQBP1, PRDM1, PRDM10, PRDM11, PRDM12, PRDM13, PRDM14, PRDM15, PRDM16, PRDM2, PRDM4, PRDM5, PRDM6, PRDM7, PRDM8, PRDM9, PRKAA1, PRKAA2, PRKAB1, PRKAB2, PRKAG1, PRKAG2, PRKAG3, PRKCA, PRKCB, PRKCD, PRKDC, PRM1, PRM2, PRM3, PRMT1, PRMT2, PRMT3, PRMT5, PRMT6, PRMT7, PRMT8, PRMT9, PRPF31, PRR14, PSIP1, PTBP1, PUF60, PWWP3A, PWWP3B, RAD18, RAD51, RAD54B, RAD54L, RAD54L2, RAG1, RAG2, RAI1, RARA, RB1, RBBP4, RBBP5, RBBP7, RBFOX1, RBM11, RBM15, RBM15B, RBM17, RBM24, RBM25, RBM4, RBM5, RBM7, RBM8A, RBMY1A1, RBX1, RCC1, RCOR1, RCOR3, RESF1, REST, RIF1, RING1, RIOX1, RIOX2, RLIM, RMI1, RNF168, RNF17, RNF2, RNF20, RNF40, RNF8, RNPS1, RPS6KA3, RPS6KA4, RPS6KA5, RPUSD3, RRP8, RSF1, RSRC1, RUVBL1, RUVBL2, RYBP, SAFB, SAMD1, SAP130, SAP18, SAP25, SAP30, SAP30BP, SAP30L, SATB1, SATB2, SCMH1, SCML2, SCML4, SENP1, SENP3, SERPINE1, SET, SETD1A, SETD1B, SETD2, SETD3, SETD4, SETD5, SETD6, SETD7, SETD9, SETDB1, SETDB2, SETMAR, SF3B1, SF3B3, SFMBT1, SFMBT2, SFPQ, SFSWAP, SGF29, SHPRH, SIN3A, SIN3B, SIRT1, SIRT2, SIRT3, SIRT4, SIRT5, SIRT6, SIRT7, SKA1, SKA2, SKA3, SKP1, SLF1, SLK, SLU7, SMARCA1, SMARCA2, SMARCA4, SMARCA5, SMARCAD1, SMARCAL1, SMARCB1, SMARCC1, SMARCC2, SMARCD1, SMARCD2, SMARCD3, SMARCE1, SMC1A, SMC1B, SMCHD1, SMYD1, SMYD2, SMYD3, SMYD4, SMYD5, SNAI2, SP1, SP100, SP140, SP140L, SPC24, SPC25, SPEN, SPHK2, SPI1, SPOP, SPTY2D1, SRC, SRCAP, SRRM4, SRSF1, SRSF10, SRSF12, SRSF3, SRSF6, SS18L1, SS18L2, SSRP1, STK4, SUDS3, SUPT16H, SUPT3H, SUPT6H, SUPT7L, SUV39H1, SUV39H2, SUZ12, SYNCRIP, TADA1, TADA2A, TADA2B, TADA3, TAF1, TAF10, TAF12, TAF1A, TAF1B, TAF1C, TAF1D, TAF1L, TAF2, TAF3, TAF4, TAF5, TAF5L, TAF6, TAF6L, TAF7, TAF8, TAF9, TAF9B, TASOR, TASOR2, TBL1XR1, TBP, TDG, TDRD3, TDRD7, TDRKH, TERF2, TET1, TET2, TET3, TEX10, TEX15, TFAP2C, TFDP1, TFPT, THRAP3, TLE1, TLE2, TLE4, TLK1, TLK2, TNP1, TNP2, TONSL, TOP2A, TOP2B, TP53, TP53BP1, TPR, TRA2B, TRIM16, TRIM24, TRIM27, TRIM28, TRIM33, TRIM66, TRRAP, TRUB2, TSSK6, TTF1, TTK, TYW5, U2AF2, UBE2A, UBE2B, UBE2D1, UBE2D3, UBE2E1, UBE2H, UBE2N, UBE2T, UBN1, UBR1, UBR2, UBR3, UBR4, UBR5, UBR7, UBTF, UCHL5, UHRF1, UHRF2, UIMC1, UNG, USP11, USP12, USP15, USP16, USP17L2, USP21, USP22, USP3, USP36, USP44, USP46, USP49, USP7, UTY, VDR, VIRMA, VPS72, VRK1, WAC, WBP2, WDR5, WDR77, WDR82, WSB2, WTAP, YAF2, YEATS2, YEATS4, YTHDC1, YWHAB, YWHAE, YWHAZ, YY1, ZBTB16, ZBTB33, ZBTB38, ZBTB4, ZBTB7A, ZBTB7C, ZC3H13, ZCWPW1, ZDBF2, ZFP57, ZGPAT, ZHX1, ZMPSTE24, ZMYM1, ZMYM2, ZMYM3, ZMYM4, ZMYM5, ZMYM6, ZMYND11, ZMYND8, ZNF217, ZNF304, ZNF335, ZNF445, ZNF516, ZNF532, ZNF541, ZNF592, ZNF687, ZNF711, ZNFX1, ZNHIT1, ZRANB3, ZW10, ZWILCH, ZZZ3

Column: pnas.2319366121.sd03.xlsx-ssGSEA-selected_pathways-epi-Ensembl_ID
Genes (1094): A1CF, ABRAXAS1, ABRAXAS2, ACIN1, ACTA1, ACTB, ACTL6A, ACTL6B, ACTR3B, ACTR5, ACTR6, ACTR8, ADNP, AEBP2, AICDA, AIRE, ALKBH1, ALKBH4, ALKBH5, ANP32A, ANP32B, ANP32E, AP2A1, APBB1, APEX1, APOBEC1, APOBEC2, APOBEC3A, APOBEC3B, APOBEC3C, APOBEC3D, APOBEC3F, APOBEC3G, APOBEC3H, ARB2A, ARID1A, ARID1B, ARID2, ARID4A, ARID4B, ARRB1, ASCL2, ASF1A, ASF1B, ASH1L, ASH2L, ASIP, ASXL1, ASXL2, ASXL3, ATAD2, ATAD2B, ATAT1, ATF2, ATF7IP, ATF7IP2, ATM, ATN1, ATR, ATRX, ATXN7, ATXN7L3, AURKA, AURKB, AURKC, AXIN1, BABAM1, BABAM2, BACC1, BAHD1, BANP, BAP1, BARD1, BAZ1A, BAZ1B, BAZ2A, BAZ2B, BCOR, BCORL1, BEND3, BMAL1, BMI1, BPTF, BRCA1, BRCA2, BRCC3, BRD1, BRD2, BRD3, BRD4, BRD7, BRD8, BRD9, BRDT, BRMS1, BRMS1L, BRPF1, BRPF3, BRWD1, BRWD3, BUB1, CARM1, CBLL1, CBX1, CBX2, CBX3, CBX4, CBX5, CBX6, CBX7, CBX8, CCNH, CDC6, CDC73, CDK1, CDK17, CDK2, CDK3, CDK5, CDK7, CDK9, CDKN1C, CDY1, CDY1B, CDY2A, CDY2B, CDYL, CDYL2, CECR2, CELF1, CELF2, CELF3, CELF4, CELF5, CELF6, CENPA, CENPB, CENPC, CENPE, CENPF, CENPH, CENPI, CENPK, CENPL, CENPM, CENPN, CENPO, CENPP, CENPQ, CENPT, CENPV, CENPW, CGGBP1, CHAF1A, CHAF1B, CHD1, CHD1L, CHD2, CHD3, CHD4, CHD5, CHD6, CHD7, CHD8, CHD9, CHEK1, CHRAC1, CHTOP, CHUK, CIRSR, CIT, CLNS1A, CLOCK, CPAP, CRB2, CREBBP, CREBZF, CSNK2A1, CTBP1, CTBP2, CTCF, CTCFL, CTR9, CUL1, CUL2, CUL3, CUL4A, CUL4B, CUL5, CXXC1, DAPK3, DAXX, DDB1, DDB2, DDX17, DDX21, DDX5, DDX50, DEK, DHX9, DIRAS3, DMAP1, DNA2, DNAJC1, DNAJC2, DND1, DNMT1, DNMT3A, DNMT3B, DNMT3L, DNTTIP2, DOT1L, DPF1, DPF2, DPF3, DPPA3, DPY30, DR1, DSN1, DTX3L, DYRK1A, DZIP3, E2F6, EED, EEF1AKMT3, EEF1AKMT4, EHMT1, EHMT2, EID1, EID2, EID2B, EIF4A3, ELP1, ELP2, ELP3, ELP4, ELP5, ELP6, EMSY, ENY2, EP300, EP400, EPC1, EPC2, ERBB4, ERCC2, ERCC3, ERCC6, ESCO1, ESCO2, EXOSC1, EXOSC10, EXOSC2, EXOSC3, EXOSC4, EXOSC5, EXOSC6, EXOSC7, EXOSC8, EXOSC9, EYA1, EYA2, EYA3, EYA4, EZH1, EZH2, FAM47E, FBL, FBRS, FBRSL1, FBXL19, FBXO10, FEN1, FOXA1, FOXA2, FOXA3, FOXO1, FOXO3, FOXO4, FOXP1, FOXP2, FOXP3, FOXP4, FTO, GADD45A, GADD45B, GADD45G, GATAD1, GATAD2A, GATAD2B, GFI1, GFI1B, GLMN, GLYR1, GPX1, GSE1, GSK3A, GSK3B, GTF2H1, GTF2H2, GTF2H3, GTF2H4, GTF2H5, GTF2I, GTF3C4, H1-0, H1-1, H1-10, H1-2, H1-3, H1-4, H1-5, H1-6, H1-7, H1-8, H2AB1, H2AB2, H2AB3, H2AC1, H2AC11, H2AC12, H2AC13, H2AC14, H2AC15, H2AC16, H2AC17, H2AC20, H2AC21, H2AC25, H2AC4, H2AC6, H2AC7, H2AC8, H2AJ, H2AL3, H2AX, H2AZ1, H2AZ2, H2BC1, H2BC10, H2BC11, H2BC12, H2BC12L, H2BC13, H2BC14, H2BC15, H2BC17, H2BC18, H2BC21, H2BC26, H2BC3, H2BC4, H2BC5, H2BC6, H2BC7, H2BC8, H2BC9, H2BK1, H2BW1, H2BW2, H3-3A, H3-3B, H3-4, H3-5, H3-7, H3C1, H3C10, H3C11, H3C12, H3C13, H3C14, H3C15, H3C2, H3C3, H3C4, H3C6, H3C7, H3C8, H3Y1, H3Y2, H4C1, H4C11, H4C12, H4C13, H4C14, H4C15, H4C16, H4C2, H4C3, H4C4, H4C5, H4C6, H4C7, H4C8, H4C9, HASPIN, HAT1, HCFC1, HCFC2, HDAC1, HDAC10, HDAC11, HDAC2, HDAC3, HDAC4, HDAC5, HDAC6, HDAC7, HDAC8, HDAC9, HDGF, HDGFL1, HDGFL2, HDGFL3, HELLS, HIF1AN, HINFP, HIRA, HIRIP3, HJURP, HLCS, HLTF, HMG20A, HMG20B, HMGA1, HMGA2, HMGB1, HMGN1, HMGN2, HMGN3, HMGN4, HMGN5, HNRNPL, HNRNPM, HNRNPU, HP1BP3, HR, HSFX3, HSPA1A, HSPA1B, HSPBAP1, HUWE1, IDH1, IDH2, IFI16, IGF2, IKZF1, IKZF3, ING1, ING2, ING3, ING4, ING5, INO80, INO80B, INO80C, INO80D, INO80E, INTS12, IRF4, JADE1, JADE2, JADE3, JAK2, JARID2, JDP2, JMJD1C, JMJD4, JMJD6, JMJD7, JMJD8, KANSL1, KANSL2, KANSL3, KAT14, KAT2A, KAT2B, KAT5, KAT6A, KAT6B, KAT7, KAT8, KCNQ1, KDM1A, KDM1B, KDM2A, KDM2B, KDM3A, KDM3B, KDM4A, KDM4B, KDM4C, KDM4D, KDM4E, KDM5A, KDM5B, KDM5C, KDM5D, KDM6A, KDM6B, KDM7A, KDM8, KEAP1, KHDRBS1, KLF18, KLF2, KMT2A, KMT2B, KMT2C, KMT2D, KMT2E, KMT5A, KMT5B, KMT5C, KNTC1, L3MBTL1, L3MBTL2, L3MBTL3, L3MBTL4, LAS1L, LBR, LEO1, LHX2, LMNA, LMNB1, LMNB2, LRIF1, LRWD1, MACROH2A1, MACROH2A2, MAGOH, MAP3K12, MAP3K20, MAP3K7, MAPKAPK3, MASTL, MAX, MAZ, MBD1, MBD2, MBD3, MBD3L1, MBD3L2, MBD3L2B, MBD3L3, MBD3L4, MBD3L5, MBD4, MBD5, MBD6, MBIP, MBNL1, MBNL3, MBTD1, MCM2, MCM3, MCM4, MCM5, MCM6, MCM7, MCRS1, MDC1, MEAF6, MECOM, MECP2, MEN1, METTL13, METTL14, METTL16, METTL21A, METTL3, METTL4, MGA, MIS12, MIS18A, MIS18BP1, MLLT1, MLLT10, MLLT6, MNAT1, MORC1, MORC2, MORF4L1, MORF4L2, MOV10, MPHOSPH8, MPND, MRGBP, MSH6, MSL1, MSL2, MSL3, MST1, MTA1, MTA2, MTA3, MTF1, MTF2, MYBBP1A, MYC, MYO1C, MYSM1, NAA60, NAP1L1, NAP1L2, NAP1L4, NASP, NAT10, NBN, NCOA1, NCOA2, NCOA3, NCOA6, NCOR1, NCOR2, NDC80, NDN, NEK6, NEK9, NFE2, NFRKB, NFYA, NFYB, NFYC, NIBAN2, NIPBL, NOC2L, NPAS2, NPM1, NPM2, NSD1, NSD2, NSD3, NSL1, NSRP1, NSUN2, NSUN6, NTMT1, NTMT2, NUCLEOLIN, NUF2, NUP98, OGA, OGT, OIP5, ORC1, PADI1, PADI2, PADI3, PADI4, PAF1, PAGR1, PAK2, PARG, PARP1, PARP10, PARP11, PARP12, PARP14, PARP15, PARP16, PARP2, PARP3, PARP4, PARP6, PARP8, PARP9, PAXIP1, PBK, PBRM1, PCGF1, PCGF2, PCGF3, PCGF5, PCGF6, PCNA, PDP1, PELP1, PHC1, PHC2, PHC3, PHF1, PHF10, PHF11, PHF12, PHF13, PHF14, PHF19, PHF2, PHF20, PHF20L1, PHF21A, PHF21B, PHF23, PHF3, PHF5A, PHF6, PHF7, PHF8, PHIP, PIK3CA, PIWIL4, PKM, PKN1, POGZ, POLE3, POLR1A, POLR1B, POLR1C, POLR1D, POLR1E, POLR1F, POLR1G, POLR1H, POLR2E, POLR2F, POLR2H, POLR2K, POLR2L, PPARGC1A, PPHLN1, PPM1D, PPM1G, PPP2CA, PPP4C, PPP4R2, PPP4R3A, PPP4R3B, PPP5C, PQBP1, PRDM1, PRDM10, PRDM11, PRDM12, PRDM13, PRDM14, PRDM15, PRDM16, PRDM2, PRDM4, PRDM5, PRDM6, PRDM7, PRDM8, PRDM9, PRKAA1, PRKAA2, PRKAB1, PRKAB2, PRKAG1, PRKAG2, PRKAG3, PRKCA, PRKCB, PRKCD, PRKDC, PRM1, PRM2, PRM3, PRMT1, PRMT2, PRMT3, PRMT5, PRMT6, PRMT7, PRMT8, PRMT9, PRPF31, PRR14, PSIP1, PTBP1, PUF60, PWWP3A, PWWP3B, RAD18, RAD51, RAD54B, RAD54L, RAD54L2, RAG1, RAG2, RAI1, RARA, RB1, RBBP4, RBBP5, RBBP7, RBFOX1, RBM11, RBM15, RBM15B, RBM17, RBM24, RBM25, RBM4, RBM5, RBM7, RBM8A, RBMY1A1, RBX1, RCC1, RCOR1, RCOR3, RESF1, REST, RIF1, RING1, RIOX1, RIOX2, RLIM, RMI1, RNF168, RNF17, RNF2, RNF20, RNF40, RNF8, RNPS1, RPS6KA3, RPS6KA4, RPS6KA5, RPUSD3, RRP8, RSF1, RSRC1, RUVBL1, RUVBL2, RYBP, SAFB, SAMD1, SAP130, SAP18, SAP25, SAP30, SAP30BP, SAP30L, SATB1, SATB2, SCMH1, SCML2, SCML4, SENP1, SENP3, SERPINE1, SET, SETD1A, SETD1B, SETD2, SETD3, SETD4, SETD5, SETD6, SETD7, SETD9, SETDB1, SETDB2, SETMAR, SF3B1, SF3B3, SFMBT1, SFMBT2, SFPQ, SFSWAP, SGF29, SHPRH, SIN3A, SIN3B, SIRT1, SIRT2, SIRT3, SIRT4, SIRT5, SIRT6, SIRT7, SKA1, SKA2, SKA3, SKP1, SLF1, SLK, SLU7, SMARCA1, SMARCA2, SMARCA4, SMARCA5, SMARCAD1, SMARCAL1, SMARCB1, SMARCC1, SMARCC2, SMARCD1, SMARCD2, SMARCD3, SMARCE1, SMC1A, SMC1B, SMCHD1, SMYD1, SMYD2, SMYD3, SMYD4, SMYD5, SNAI2, SP1, SP100, SP140, SP140L, SPC24, SPC25, SPEN, SPHK2, SPI1, SPOP, SPTY2D1, SRC, SRCAP, SRRM4, SRSF1, SRSF10, SRSF12, SRSF3, SRSF6, SS18L1, SS18L2, SSRP1, STK4, SUDS3, SUPT16H, SUPT3H, SUPT6H, SUPT7L, SUV39H1, SUV39H2, SUZ12, SYNCRIP, TADA1, TADA2A, TADA2B, TADA3, TAF1, TAF10, TAF12, TAF1A, TAF1B, TAF1C, TAF1D, TAF1L, TAF2, TAF3, TAF4, TAF5, TAF5L, TAF6, TAF6L, TAF7, TAF8, TAF9, TAF9B, TASOR, TASOR2, TBL1XR1, TBP, TDG, TDRD3, TDRD7, TDRKH, TERF2, TET1, TET2, TET3, TEX10, TEX15, TFAP2C, TFDP1, TFPT, THRAP3, TLE1, TLE2, TLE4, TLK1, TLK2, TNP1, TNP2, TONSL, TOP2A, TOP2B, TP53, TP53BP1, TPR, TRA2B, TRIM16, TRIM24, TRIM27, TRIM28, TRIM33, TRIM66, TRRAP, TRUB2, TSSK6, TTF1, TTK, TYW5, U2AF2, UBE2A, UBE2B, UBE2D1, UBE2D3, UBE2E1, UBE2H, UBE2N, UBE2T, UBN1, UBR1, UBR2, UBR3, UBR4, UBR5, UBR7, UBTF, UCHL5, UHRF1, UHRF2, UIMC1, UNG, USP11, USP12, USP15, USP16, USP17L2, USP21, USP22, USP3, USP36, USP44, USP46, USP49, USP7, UTY, VDR, VIRMA, VPS72, VRK1, WAC, WBP2, WDR5, WDR77, WDR82, WSB2, WTAP, YAF2, YEATS2, YEATS4, YTHDC1, YWHAB, YWHAE, YWHAZ, YY1, ZBTB16, ZBTB33, ZBTB38, ZBTB4, ZBTB7A, ZBTB7C, ZC3H13, ZCWPW1, ZDBF2, ZFP57, ZGPAT, ZHX1, ZMPSTE24, ZMYM1, ZMYM2, ZMYM3, ZMYM4, ZMYM5, ZMYM6, ZMYND11, ZMYND8, ZNF217, ZNF304, ZNF335, ZNF445, ZNF516, ZNF532, ZNF541, ZNF592, ZNF687, ZNF711, ZNFX1, ZNHIT1, ZRANB3, ZW10, ZWILCH, ZZZ3

Column: pnas.2319366121.sd05.xlsx-Sheet_1-Unnamed_58
Genes (6): BAG6, C6orf47, CLIC1, GPANK1, MSH5, PRB3

Column: pnas.2319366121.sd07.xlsx-Sheet_1-Dataset_S7_Potential_genes_related_to_the_occurrence_of_gene_fusions_and_genetic_mutations
Genes (359): A2M, ACTR8, ADCY2, ADCY4, ADCY7, ADH5, ADPRS, ADRM1, AHCY, AK1, AKT3, ALDH9A1, ALKBH3, ALKBH4, ANP32A, AP5S1, APEX1, APRT, ARHGAP1, ASXL2, ATF6B, ATG13, ATP6V0B, ATP6V0E2, ATP6V1A, BACC1, BAG3, BCL2A1, BCL7C, BIRC2, BIRC3, BMAL1, BMP2, BMP6, BNIP3L, BOLA2, BRD3, BRF2, BRPF1, BSCL2, BTG2, BTK, C1QA, CALR, CAMKK2, CAPNS1, CBX6, CBX7, CBX8, CCL20, CCL4, CCL7, CCT7, CD14, CD40LG, CDC14B, CDC25B, CDC73, CDK5, CDKN1B, CENPV, CHCHD2, CHD5, CHTF8, CIB1, CLU, COMMD1, COPS3, CPEB1, CREB3L4, CREB5, CRY1, CTDP1, CXCL1, CXCL2, CXCL5, CXCL6, CXCL8, CXXC1, DEK, DLL3, DMAP1, DMC1, DNMT3A, E2F1, EDARADD, EDF1, EED, EEF1A1, EEF2, EGF, EHMT2, ELAPOR1, ELP6, EMSY, ENO2, ERCC2, ERCC6, ESR1, EXO5, EXOC7, EXOSC1, EXOSC5, FAN1, FANCG, FBL, FBRSL1, FBXW7, FGFR1, FMR1, FOXA3, GAPDH, GCLM, GDF11, GDF15, GFI1, GPI, GTF3C5, H2AC25, H2AZ2, H2BC26, H2BW2, H3C10, H4C16, HCFC2, HDAC6, HDGFL3, HGF, HMBOX1, HMG20B, HMGA2, HMGCR, HMGN1, HMGN5, HMOX1, HNRNPA1, HOXC4, IER3, IGF1, IGFBP3, IKZF3, IL15, IL1B, IL2, IL2RB, IL2RG, IL6, IL6ST, IL7, IMPDH2, INO80B, INO80C, IRF4, ITGA2, ITPA, JMY, KANSL3, KAT2B, KAT6A, KCNA3, KDM5B, KDM7A, KRAS, L3MBTL2, L3MBTL3, L3MBTL4, LAS1L, LEPR, LIG3, LRRK2, LRWD1, MACROH2A1, MAP3K14, MAP3K20, MAP3K5, MAPKAPK3, MAX, MAZ, MGMT, MIF, MLLT1, MMP1, MNAT1, MPND, MRPL40, MST1, MYBBP1A, MYLK, NAP1L2, NCOA1, NCOA2, NCOR2, NEK7, NFE2L1, NFKB2, NFRKB, NHP2, NME1, NME4, NOC2L, NOD1, NOG, NOS3, NR1D2, NRBP2, NRG1, NSD3, NSMCE1, NT5C, NTHL1, NUDT16L1, NUP58, OPTN, PAGR1, PAPPA, PARP11, PARP14, PARP15, PARP3, PARP9, PCGF2, PCGF5, PDE6G, PDGFB, PDP1, PELP1, PHF20L1, PHF21A, PIK3R3, PIP4K2C, PIWIL4, PLAU, PML, POLD1, POLD2, POLE, POLE3, POLR1H, POLR2D, POLR2F, PON1, PRDM1, PRDM10, PRDM16, PRDM5, PRDM8, PRKAB2, PRKAG3, PRMT1, PRMT2, PRMT7, PRPF31, PSAT1, PTK2, PWWP3A, QSOX1, RACK1, RADX, RAP1A, RBM11, REC8, RIGI, RNASEH2B, RNF113A, RNF169, RNF41, RORA, RPTOR, RPUSD3, RUBCN, RUVBL1, RUVBL2, S100B, SAP18, SCMH1, SCML4, SDCBP, SDHC, SEC13, SEC22B, SEC61A1, SEM1, SESN1, SETD7, SETMAR, SF3B5, SGF29, SLC25A4, SLC25A5, SLF1, SMARCAL1, SMARCD2, SMC4, SMYD2, SMYD3, SMYD4, SNX7, SOD2, SP100, SP140, SPIRE1, SRC, SRSF6, STAT3, STAT5A, SUPT4H1, SUV39H1, SWI5, TAB2, TAF9B, TAOK1, TAOK3, TARBP2, TDP1, TELO2, TEN1, TERF1, TEX264, THBS1, TLR4, TMEM161A, TNFAIP3, TNFRSF11A, TNFRSF1A, TNFRSF1B, TNFSF14, TNKS, TP53, TRAF1, TRAF3, TRIM24, TRIM27, TRIM28, TRPS1, TRUB2, TSC2, U2AF2, UBE2D1, UBE2I, UBR2, UBR3, UCHL1, UHRF1, USP12, USP15, USP44, VDAC1, VDR, VNN1, VPS13D, VPS28, WAC, ZBTB38, ZBTB48, ZNF365, ZNF532, ZNF827, ZNHIT1, ZSWIM7

Column: pnas.2319366121.sd11.xlsx-immue_genesets_2019_cell-HSC_Prog
Genes (24): ADGRG6, ANGPT1, COMMD6, CRHBP, EEF1A1, EGR1, EIF4A2, FAU, FOS, GBP4, GUCY1A1, HLF, JUN, MEIS1, MMRN1, MSI2, MSRB3, NPR3, NRIP1, PCDH9, PHLDB2, RACK1, SPINK2, TPT1

Column: pnas.2319366121.sd11.xlsx-immue_genesets_2019_cell-GMP
Genes (29): AZU1, C1QTNF4, CALR, CAT, CD38, CEACAM6, CLEC11A, CPA3, CST7, CTSG, ELANE, EREG, ERLIN1, IGFBP2, MPO, NCOA4, NUCB2, PCOLCE2, PRRT4, PRSS57, PRTN3, SERPINB1, SLC2A5, SPARC, SUCNR1, TENT5A, TRH, TSPOAP1, VAT1

Column: pnas.2319366121.sd11.xlsx-immue_genesets_2019_cell-Myeloid
Genes (30): ANXA2, CD14, COTL1, CSTA, CTSH, CTSS, FCER1G, FCN1, FGL2, FPR1, FTL, IFI30, ITGB2, LGALS1, LYZ, MEGF9, MNDA, MS4A6A, PLBD1, PSAP, S100A10, S100A12, S100A6, S100A8, S100A9, SAMHD1, SAMSN1, THBS1, TYROBP, VCAN

Column: pnas.2319366121.sd11.xlsx-immue_genesets_2019_cell-HSC_Prog-like
Genes (28): ADGRG6, ANGPT1, CD34, CEP70, DAPK1, EEF1A1, FLT3, GCSAML, GUCY1A1, HOPX, MECOM, MMRN1, MSI2, NRIP1, PCNP, PDZRN4, PIM1, PTPRCAP, RAB27B, SELENOP, SMIM24, SMYD3, SOCS2, SPINK2, TFPI, TPM4, TPSD1, TPT1

Column: pnas.2319366121.sd11.xlsx-immue_genesets_2019_cell-GMP_like
Genes (26): AZU1, C12orf57, CALR, CD38, CEBPE, CLEC11A, CLEC5A, CSF3R, ELANE, FABP5, FBN2, FGFR1, HNRNPDL, HSPB1, IGFBP2, MPO, NUCB2, PLPPR3, POU4F1, PRRT4, PRTN3, RUNX1T1, SERPINB1, THSD7A, TRH, TSPOAP1

Column: pnas.2319366121.sd11.xlsx-immue_genesets_2019_cell-Myeloid_like
Genes (30): AIF1, ANXA1, ANXA2, ANXA5, CD68, CSTA, CTSS, FCER1G, FCN1, FGL2, FTL, GRN, IFI30, IRS2, LGALS3, LYST, LYZ, MCL1, MNDA, MS4A6A, NCF2, PSAP, S100A10, S100A8, S100A9, SRGN, TNFAIP2, TNFSF13B, VCAN, VIM

Column: pnas.2319366121.sd11.xlsx-immue_genesets_2019_cell-HSC-like
Genes (29): ABCA9, ABCB1, C20orf203, CALCRL, CLNK, CRHBP, DST, EMP1, GABRA4, GNG11, H1-0, HOPX, KMT2A, MEF2C, MEIS1, NPTX2, NRIP1, PDZRN4, RBPMS, SLC6A13, ST3GAL1, TMEM25, TMEM74, TPSB2, TPSD1, TPT1, TSC22D1, XIRP2, ZBTB20

Column: pnas.2319366121.sd11.xlsx-immue_genesets_2019_cell-Progenitor-like
Genes (26): ATP5MC2, CDK6, DSE, EBPL, EEF1A1, EEF1B2, EEF1G, EIF4B, HINT1, HSP90AB1, MACROH2A1, MEST, MSI2, NAP1L1, PARP1, PCNP, PEBP1, PSME1, SELL, SMIM24, SOX4, SPINK2, SPN, TFDP2, TMEM70, TPM4

Column: pnas.2319366121.sd11.xlsx-immue_genesets_2019_cell-Promono-like
Genes (29): ANKRD28, ATP8B4, CCL23, CD70, CLU, CSTA, CTSG, DEFB1, EMB, FAM107B, FUT4, HSPA5, KBTBD11, LPL, MRPL33, MS4A3, PIWIL4, PLD3, PRLR, RETN, RNASE2, RNASE3, SERPINB10, SESN3, SLC44A1, SLPI, SRGN, TP53INP2, ZFR

Column: pnas.2319366121.sd11.xlsx-immue_genesets_2019_cell-Monocyte-like
Genes (30): APOBEC3A, AQP9, BCL2A1, BCL6, C5AR1, CD14, CEBPB, CR1, CTSS, CYP1B1, DUSP1, FCN1, FPR1, LILRB3, MAFB, MS4A10, NAMPT, NFKBIA, PLBD1, PSAP, S100A12, S100A8, S100A9, SERPINA1, SLC11A1, THBS1, TLR4, TNFAIP2, VCAN, VNN2

Column: pnas.2319366121.sd11.xlsx-immue_genesets_2019_cell-cDC-like
Genes (27): ACTB, ALDH2, CAP1, CLEC10A, CLEC4A, CPVL, CRIP1, CST3, DBI, FCER1A, GPX1, HLA-DPA1, HLA-DPB1, HLA-DQA1, HLA-DQA2, HLA-DQB1, HLA-DQB2, HLA-DRA, HLA-DRB1, HLA-DRB5, ITGB7, JAML, MRC1, PKIB, S100B, SAMHD1, TMSB10
